Source: Rummagene, which extracts columns of genes from supplementary tables. Genes are given as human symbols even where the study used another organism, and not in the table's order.

Genes (23): TAF4B, CFAP44, NPAS2, TEX15, SYCP3, TDRD9, DNAH1, CFTR, CEP135, NPHP4, MAGEB4, DNMT3L, SYCE1, SUN5, SPAG17, DNAH6, SPINK2, CFAP65, TEX14, SIRPG, MEIOB, ZMYND15, SIRPA
Column: main.nxml--Infertility_classification
Caption: papers adhered to the inclusion criteria; all genes discovered in these studies appear in **Table 1**  Genetic variants discovered in infertile men by NGS technologiesQuantitativeCFTRDNAH6DNMT3LHLA-DQA1, HLA-DRB1MAGEB4MEIOBNPAS2SIRPASIRPGSPINK2SYCE1SYCP3TAF4BTDRD9TEX14TEX15ZMYND15MorphologicalCEP135DNAH1NPHP4SUN5MotilityCFAP44CFAP65SPAG17

Paper: PMC5922186
